Gene lists read by software from the paper's tables and supplementary files (Rummagene). Names were converted to human gene symbols, whatever the organism studied; row order is not kept.

Genes (7): FAIM2, PERCC1, DKK2, PCK1, FABP7, HSPA1A, GCH1
Column: v1.xml-Table_1-Gene_Name

Paper: PMC13799913
